Source: Rummagene, which extracts columns of genes from supplementary tables. Genes are given as human symbols even where the study used another organism, and not in the table's order.

Genes (990): SNTB2, CLCA1, SLC4A1, OLA1, NID2, NDUFS2, KCTD12, RCN1, PTBP1, HP, DPYSL3, TOMM70, CCT5, OLFML1, PLP2, ITGB1, C6, JUP, PHB1, CHCHD3, ZG16B, RELA, LAMA2, TIE1, SNRPD2, RNASE3, RAB35, HLA-C, RAB2A, PDIA6, GFPT1, COL12A1, COL5A3, MYO1E, MT-CO2, NOP58, PLA2G2A, RPL35A, CCT6A, IKBIP, CNN3, GPD2, ACAN, SORBS1, FLNA, GNG12, HNRNPL, SAMM50, SSR4, AHSG, HNRNPA3, MYH9, MYO18A, S100A12, IARS1, PRPF40A, KRT12, SNX3, LTBP4, C4BPB, ZC3HAV1, MYO1C, HNRNPH3, SEPTIN9, RAB14, COL5A2, CTNNB1, DES, LAMC1, EEF1E1, STOM, LIMA1, CCT3, ATP13A1, ESYT1, UQCRQ, RAP1A, PDIA3, CHMP5, ACTBL2, ANXA1, RPL4, MYADM, PDCD4, ILK, OXSR1, RPS11, MYLK, KANK2, NDUFB10, HNRNPH1, VDAC3, LMAN1, CD9, KRT25, SEC23IP, SERPINA1, BSG, COL6A2, MYH13, FHL3, MRPL44, CTNND1, GAPDH, GNB1, SEC62, SEC31A, OGN, NUP54, RPL15, LAMA3, THY1, HTRA1, STRAP, SUN2, SFPQ, TES, MAGT1, LTBP1, PDLIM1, PLGRKT, SEC61B, HACD3, U2AF2, PTGES3, TUBB4A, KRT76, PPIA, EPB41L2, GDI2, SNAP23, CFH, CALU, CAPZA1, MAPRE1, TNS3, SERPINB1, TM9SF4, SKP1, TNS1, MATN2, NDUFS4, COL5A1, ATP6V1B2, ATP5F1A, RTRAF, TRIP6, SNRPF, PROM1, H4C1, RPL21, CHMP3, DDOST, EPRS1, RPL13, ABHD14B, LAMC2, DSTN, DDX17, AZU1, TMEM109, SPCS2, FHL2, RALY, EHD4, PLS1, RAP1B, HMGCS2, HSD17B10, MCU, MFAP2, NPM1, CD14, PRDX3, CACNA2D1, KRT18, SURF4, LGALS1, DPYSL2, FOLR2, OLFM4, PPP6C, PARP4, SRSF7, ILF3, PFKM, TUBA4A, PML, CEACAM6, ANXA11, ARF6, PYCR3, PURA, MAOA, LIMS2, LUM, PLVAP, IDH3B, EPPK1, VAPA, C9, SOD3, HNRNPUL1, SSR1, UBA1, FERMT2, ATP5F1B, CLTB, KRT14, LIMS1, CTSG, KRT1, CLTA, TECR, BRK1, TUBAL3, PFKL, STT3B, PRKDC, MOGS, NDUFA12, NANS, PRTN3, ACTR3, MYL9, LAMB1, SET, VPS35, FABP1, TPP1, CSRP1, LRRC59, SLC2A1, SLC25A1, PDHB, AGK, COL6A1, SYNPO2, RPL13A, MUC5B, EEF2, FGL2, PDCD6IP, TMOD3, TXN, KAT2B, SEC22B, TM9SF2, AIMP1, TRA2B, MDH2, FN1, NDUFV3, ANKRD22, ALDH2, STAT2, FUS, ACTG2, EFEMP1, CKAP4, PRPH, AIMP2, DCN, ADAMDEC1, EHD1, DPT, MYO1G, BUB3, DHX9, ITGAM, ARPC5, ITGB2, UQCRH, PLIN4, TOMM22, DDX5, NES, CTSD, MTCH2, COL15A1, ATP6V1E1, PDLIM7, CNP, LCP1, RPS18, VTN, ARPC3, IMPDH2, SPARC, H2AC21, SFXN3, VDAC1, RPN1, HAPLN1, LEMD2, ATP1B1, SDCBP, CAP1, CA4, FGA, PDLIM5, MACROH2A1, CDK5RAP2, UTRN, SLC25A24, SRI, SNU13, ABCE1, DCD, DBN1, S100A8, VIL1, SRPX, PHKA1, RRBP1, MYL6B, LGALS9, KRT5, ATP6V1D, DNAJC11, MATR3, RPS16, PGRMC1, DMBT1, CNN1, ITIH1, YWHAH, IGH, ARCN1, SEC23A, MYO1B, KHSRP, CFL1, MMRN2, SERPINH1, SLC25A6, SLC25A13, RPL14, F9, DDX6, HLA-DRA, TUFM, SON, C7, SAMHD1, HADHA, CTNNA1, CAPNS1, ETHE1, OPA1, PSME1, TMEM43, LUC7L, S100A9, RYR1, LAMB2, RPL10A, RPS3, PKP2, VCP, PARP9, HRG, ALDOA, BST1, CORO1A, PLAC9, VCAN, PPP1CA, NDUFA2, SLC12A2, HSPB1, PPA1, TAGLN, EWSR1, SPCS3, RPL28, YWHAB, KRT19, GCA, RPL38, SBSPON, VIM, TARDBP, NDUFA8, LTF, LMOD1, LUC7L2, DNAH7, RAB5C, GIMAP1, ARF4, TLN2, HADHB, GSTP1, COX5B, RPS20, PIGR, RNH1, HADH, EMD, ILF2, DBNL, YWHAZ, VWF, NDUFB1, MVP, POSTN, GRN, MXRA5, HNRNPDL, MFGE8, ALPL, EIF3I, PGM5, FBN2, NDUFS6, SNX9, TUBA1C, NSF, PLG, FUBP1, TPR, CLIC1, TNXB, HSD17B4, S100A6, NDUFB5, CAPZB, H3C15, TOMM40, DHX15, ATP5PB, CTNNA3, PTPN6, LGALS3BP, CEACAM5, PTPRC, NONO, ARL1, MPZ, GGT5, BST2, YWHAE, KPNB1, DYNC1H1, COX7A2, ERLIN1, PHB2, LBR, PALLD, FBLIM1, FGG, MYO1D, RPS12, RPL8, TINAGL1, DLST, NCSTN, MYOF, AOC3, PROS1, CAPZA2, CAMK2D, NIPSNAP2, HBD, RPL32, C4BPA, COMT, ELANE, NDUFA6, EIF4A3, HCFC1, EMC7, ATP5PD, CDC42, GAL3ST2, ACTR2, PSMC5, BANF1, CHMP4B, PARP14, CD74, SRSF3, PARVA, LGALS4, RPS5, ACADVL, TRIM25, WARS1, HLA-B, FASN, MUC13, DAD1, ITGA6, ATP6V1A, RCN2, NAPA, ACTB, BGN, KIF5B, BUB1, GHDC, DNAJA3, TUBB, NIPSNAP1, NT5E, FLII, HSP90B1, TBL2, LAMA4, PDLIM3, NUP210, NDUFA10, RPL27A, HSPA5, RPS3A, YWHAQ, RPL34, LPP, NCAM1, ATP2A2, ALDH18A1, IMMT, EPCAM, TNC, ITGA1, NDUFS1, SQOR, SLC3A2, LGALS3, RAB13, CEACAM8, ZG16, AMBP, THBS2, S100A4, AFG3L2, HNRNPK, PYGB, RCN3, GSTK1, FHL1, ZFYVE19, DNM2, NDUFS5, RPL27, RARS1, HSD11B2, LAS1L, PAICS, IQGAP2, PFKP, NDUFA13, KLC1, CHMP1B, RPS14, IDH2, TUBB1, S100P, CD47, MCCC1, IDH1, PRDX5, IER3IP1, S100A16, RAB10, SFN, MYO6, UQCRC2, RPS25, ROCK1, TSPO, STAB1, COX7C, TMED4, KRT8, CDA, RPL18, CP, RPS4X, HSD17B12, DNAJB11, SSBP1, CDH17, CD81, NID1, C8A, RPL18A, PON1, RPL11, TAGLN2, JCHAIN, SPTLC1, ARPC1B, HSPA2, NDUFA7, ACSL5, CAVIN3, LONP1, CAPN1, ANP32E, TSPAN8, CNN2, ATP5F1C, FKBP9, CHCHD6, CLINT1, MYH14, NAGK, ATP6V0D1, EHD2, ALDH1B1, EEF1G, FBL, SPTBN1, OCIAD2, UGGT1, HSPA8, TCHH, TAPBP, B2M, PSMC4, CAVIN1, OCIAD1, CPB2, STT3A, CAV1, EMILIN1, TMT1A, MNDA, HSPA1A, NUCLEOLIN, FLNB, RAB8A, RCC2, SEC11C, TGFB1I1, NME3, TCIRG1, HSP90AA1, SMTN, HLA-A, LOXL1, SLC25A11, ABCD3, SCARB2, MACROH2A2, TPM4, ATP5PO, FAHD1, CMA1, S100A11, UQCRB, HNRNPU, COX4I1, C1QB, HTRA3, KRT2, RPL19, KRT16, MUC2, VWA1, INA, F2, EIF3F, CHMP2B, HNRNPD, TUBB3, CAD, SIGLEC1, RPS15A, RAB18, UQCR10, DECR1, CCT8, ANK1, PDLIM4, PDCD6, NCLN, NDUFA9, FBN1, AGR2, CAPG, HNRNPM, NUMA1, TAP2, RPLP2, STAT1, COL6A3, GNAI2, POF1B, CES2, LYZ, ENO1, CRYAB, APOE, ANXA6, YWHAG, ATP1B3, BPI, MUC1, MLEC, COPB1, MYH10, HSPG2, CAVIN2, MTX2, GPX1, PRIM1, CALR, TIMP3, PTPN1, RSU1, CISD1, USP5, A2M, SUCLA2, DSP, FARP1, TMED2, RAI14, C1QC, SDHA, STAT3, DYNLL1, SFXN1, SLC25A3, HNRNPR, SLC25A5, CD59, CLTC, AHNAK, RPS6, SEC13, RAD50, CTSB, MPO, COPG1, SRSF1, PKM, ARF5, PADI2, COX5A, HNRNPC, MGST3, LACTB, RPS2, UGDH, NUP155, VCL, HSD17B11, DNAJA2, PCBP1, SYNM, NDUFAB1, CBX3, SLPI, TAF15, EPX, RAN, ATP2A3, U2AF1, PCYT1A, RPS7, HNRNPA2B1, LAMA5, COXFA4, COL18A1, TMED9, ZYX, KHDRBS1, CD44, CALD1, COL3A1, EBP, GOLIM4, DLAT, CHMP1A, XRCC6, CAMK2G, NDUFV1, S100A13, API5, DMD, RAB3D, RPS8, NNT, SLMAP, TAP1, IQCE, TXNDC5, COL11A1, ITGAV, CCT7, LMAN2, SPTAN1, CYB5R3, CCT4, LMNB2, KRT20, RPL17, TUBB4B, GSN, RPL24, GYG1, SNRPD1, HLA-DPB1, MMP12, PACSIN2, SRPRB, L1TD1, ERLIN2, GPX4, RPN2, RTCB, COL4A2, ATP6V0A1, ATP1A1, TMOD2, ETFA, PRELP, ACTN4, CORO1C, PDXK, CCDC47, ASPN, COL28A1, APOB, FLOT1, COL1A2, AGRN, PPP2R2D, RPL3, PLEC, XRCC5, C8G, ANXA7, TRIM28, S100A10, ITGB4, LMNB1, UGP2, FLOT2, TLN1, TGM2, HSPA9, PRDM2, HERC6, EMC2, BAG2, CPT1A, TST, GAPDHS, PRDX6, HDLBP, RPA3, PDHA1, RPL7, GPA33, MFAP4, COL4A1, FAP, CD36, TUBA8, COL14A1, RPA2, FGB, LMNA, TUBB6, ACTN1, LASP1, NDUFS8, CCT2, MYO1F, COX6B1, FKBP10, NAP1L1, CEACAM1, ARHGDIA, EIF5A, DSG2, C5, HSPD1, RPS23, WDR1, CLU, KRT9, CPA3, DNAJC13, NDUFB4, IFI16, FBLN5, ARHGAP1, PCK2, SBNO1, SMC1A, BCAM, RPS27, NDUFB7, RPL7A, VASP, SORD, STOML2, TCP1, HLA-DRB1, DDX1, PRG2, CSTB, FBLL1, FCGBP, AGPAT5, RPL12, KRT10, PSME2, PPP1R7, LAMB3, SEPTIN11, CAPRIN1, CORO1B, MUC5AC, IGK, ATP5MG, HNRNPH2, COX6C, UQCRC1, HSPB6, MYL6, CANX, SEPTIN7, TIMM50, TGFBI, CTTN, RPL30, HNRNPA0, PSMB3, CHMP2A, TMED10, HBB, COPA, DPEP1, RPL6, IDH3A, ANAPC5, TFG, NDUFV2, ITIH2, RRAS, DNAJB6, VDAC2, APCS, SDHB, CYC1, SYNCRIP, NDUFS3, CYBB, COL1A1, ITGA5, LRPPRC, RPS9, COL7A1, SYVN1, USP9X, BCAP31, EMILIN2, SMARCC2, GCG, ITGA2, TRAP1, PRG3, HNRNPF, PRDX1, C3, PRDX2, TMOD1, RUVBL1, FLNC, NME1, THBS1, RACK1, ARPC2, COPB2, PFN1, RPS24, SLC25A4, FILIP1L, DNAJA1, FBLN1, RPL23, IQGAP1, NDUFB9
Column: srep22522-s2.xls-2_1_proteinGroups-Gene_names
Caption: Supplementary Material 2

Genes (1020): WNT2, TGFBI, BCAN, AGRN, IGSF10, SERPINA9, IFNA1, SLIT1, EPO, ADAM20, PIK3IP1, LPA, S100A7, NCAN, IL13, SFRP1, LGI2, CLEC12A, INHBE, AREG, CCL17, RSPO3, CXCL1, ADAM23, EYS, EGLN2, PF4, OTOG, FREM2, A2M, SHH, P4HA2, IL36G, TNFSF12, TNC, ADAM30, IL15, IL38, CTSK, COL18A1, COL15A1, NRG2, BMP5, CBLN1, PLOD3, INHBC, TNFSF18, FGF9, CLEC4D, FGF11, MUC2, C1QTNF8, IL10, CHRD, COLEC11, PRELP, MMP9, S100A11, WNT2B, TNFSF9, P3H2, FGA, MMP14, FREM3, PCOLCE2, MASP2, VWA3B, IMPG1, IGFBP6, PAMR1, ANXA4, CXCL11, TGM5, CTSC, PTN, ADAMTS19, EMILIN1, IL18, CTF1, LTBP4, S100A3, CLEC4C, WNT16, LGALS14, PRSS1, FGF22, HRNR, LRG1, MATN3, CLEC18B, SULF2, CTSZ, IFNA4, COL14A1, S100A6, S100A10, GRIFIN, MBL2, IL20, FGL2, ADAM18, COL8A2, IL25, CCL3L3, EGFL6, CST9, IFNA7, MMP23B, NTN1, VWA2, TGM1, ZP4, LAMA1, AGT, LOXL3, ADAMTS17, IFNA10, ZPLD1, DSPP, LAMA3, CLEC12B, HCFC2, SFRP2, REG1B, PGF, IFNB1, SULF1, INTS14, CLEC2L, TGM2, CCL16, EDIL3, KNG1, ADAM10, MMP11, CST3, IL5, COL9A3, NRTN, SFTA2, CTSD, CCL4L2, IFNA17, CCL27, GDF15, SFTPA1, OMD, COL3A1, WFIKKN1, MMP3, S100A4, FRAS1, SPON2, CRELD1, GDF9, ANXA2, CELA1, LMAN1, IL17B, TNFSF4, DCN, CST6, SPOCK1, ANXA13, ANXA1, IBSP, FLG2, PLXNC1, IGFBP4, PF4V1, FGFBP1, ITIH1, NTN4, COL6A3, ANGPTL5, COL8A1, PI3, SERPINH1, TGM6, SERPINA7, S100Z, BMP4, PRG4, GDF2, PXDNL, WNT10A, SFTPC, MASP1, EGLN1, GDF3, HHIP, COL4A6, COCH, SEMA3D, FST, SDC4, LTBP1, CRISPLD2, MFAP4, NRG1, EGF, SEMA4C, PXDN, ANGPT4, LGI3, REG3A, CST2, SERPINA4, TNR, RSPO2, VEGFA, C1QTNF2, COL6A2, LMAN1L, TNFSF15, F9, COL12A1, GPC4, HAPLN2, CSHL1, EPGN, IFNK, HTRA1, NID2, ELSPBP1, ECM1, RSPO1, TSKU, LTA, TECTA, ITIH5, MUC8, MEP1B, TNFSF12-TNFSF13, MMP10, A2ML1, IL12B, S100A2, MUC5B, SRPX, DHH, CCL5, ELFN1, ADAMTS5, SEMA4G, PLXDC2, NPNT, FBLN2, CXCL3, TIMP1, CSPG5, OGFOD2, THBS4, CLEC4G, POSTN, BMP3, VCAN, CST5, LGALS8, VEGFC, SEMA3E, BMPER, CBLN3, COL4A5, IL17C, CCL28, DMBT1, P3H1, OGFOD1, SERPINA6, MUC21, SERPINC1, SERPINE3, SERPINB7, LAMB1, LAMC2, SEMA3F, GDF11, FBN2, ADAMTS16, ANXA5, FGF7, CCN1, CST9L, IGFBP1, NELL2, NTNG1, CELA2A, P4HA3, CLEC2A, SERPINA12, SPOCK3, VWA7, CSPG4, TNXB, LTB, CCL23, ADAM11, PLOD1, TGM3, MMP15, SEMA4F, ANXA6, HAPLN4, SEMA6A, WNT6, IL17D, EMCN, CXCL10, WNT1, COL27A1, ADAMTSL3, LOXL4, PLOD2, WNT3A, AMBP, ITIH6, SEMA3C, TGFA, ADAMTS7, CCL24, CRLF3, IMPG2, SERPING1, MEP1A, TIMP2, KITLG, NGF, TGM4, FGFBP2, CCL15, IFNA2, LGALS9B, SLPI, CXCL6, ASTL, XCL2, MUC1, MST1, THSD4, FBN3, HTRA3, SERPINB1, PRSS12, GPC5, PLAT, VTN, PRG3, CLEC4F, GLDN, CSTB, C1QTNF4, CRLF1, WNT9B, OGN, PDGFC, FCN3, SERPINB2, PDGFA, FSTL1, VIT, INSL5, REG3G, ECM2, ANGPTL4, FBLN5, ESM1, SERPINB13, ADAM12, MXRA5, AMH, LEFTY2, EGFL7, PZP, GPC3, CLEC3A, C1QTNF1, PLXNA4, PLXNA1, ADAMTS12, FREM1, AMBN, PRSS2, IL22, CTSL, CLEC5A, TNFSF14, HABP2, CLEC1A, ZP3, COL4A3, IL26, EBI3, FN1, HYAL4, MMP17, P4HTM, MMP13, COL25A1, CCL7, CCL3, COL21A1, ANXA7, CCN4, S100A16, FASLG, CILP2, IL37, CCL1, HYAL2, LOXL2, TINAGL1, COLQ, TECTB, CLEC2B, C1QC, ANXA10, SNED1, BMP1, LAMB4, FGFBP3, IFNA21, SCUBE2, CCL19, NTF4, KERA, ADAMTSL1, PLXDC1, AEBP1, ZP1, NID1, CTSV, CFC1B, MMP2, OIT3, IL23A, CLEC9A, CLEC1B, COL5A2, BDNF, WNT11, VWA3A, S100P, IFNA5, HMCN1, ELANE, COL10A1, CDCP2, IL2, ITIH4, MMP25, RELN, WNT8A, LAMA5, ANGPTL2, SFRP5, LIF, CRNN, LAMA4, CTSW, MEGF10, IL1B, TSPEAR, MATN1, ACAN, ANGPTL6, CXCL2, CLEC6A, CLEC11A, LAMC1, AMELY, SERPINB8, ANXA8, PDGFB, CFC1, MEGF8, PLG, COL17A1, KY, PODN, CCL22, C1QTNF6, MMP1, PRG2, SFTPB, SPARCL1, PCOLCE, S100A7A, WNT3, PLXNB2, IGF2, FBLN7, ANGPTL3, FGF1, ADAMTSL4, CELA2B, BMP15, SERPINE2, CLEC2D, S100A8, LGALS9, BMP10, ZFP91, S100A14, VWCE, FRZB, IL12A, CXCL8, MFGE8, FSTL3, MUC20, COL1A2, PCSK5, LGALS3, LGI4, C1QL3, CXCL14, ADAMTSL5, FGF18, TGFB2, ASPN, INSL6, SERPINB9, ANGPTL1, CCL11, ELN, COL6A5, IL1RN, MGP, IGFBP2, REG4, MMP20, VWA5B2, SEMA4A, COL26A1, CXCL5, COL1A1, AMELX, MFAP1, EPYC, IL4, TGFB3, ADAMTS8, FGF8, PLXNB3, CHAD, CST1, HGFAC, NTNG2, P3H3, COL13A1, SERPINE1, COL16A1, COL22A1, VWC2L, IL6, ADAMTS10, IL24, CSTA, WNT7B, FGF20, PLXND1, FGB, SMOC2, HYAL3, LOX, SERPINB12, FLG, INS, LEP, PLAU, FLT3LG, VWA5A, HSPG2, CLEC18A, CX3CL1, SERPINA1, INHBA, SLIT2, HAPLN3, F7, SERPINA2, ADIPOQ, GREM1, NODAL, CXCL12, VWF, TNFSF8, FGF16, NRG3, SERPINB5, CLEC18C, SERPINA11, CCN5, S100A9, SERPINA3, TNFAIP6, MDK, SFRP4, TNF, THBS2, BRINP2, VWA1, CSTL1, SERPINB4, CCN6, HMSD, TGFB1, IHH, WNT8B, WIF1, CELA3A, HPSE2, PAPPA2, LEFTY1, ADAM9, SEMA7A, IL36RN, ADAM29, INHA, PSPN, PRSS3, LAMB3, SCUBE1, EGFLAM, CCL2, HAPLN1, ADAMDEC1, CCL8, F13B, CCL25, SEMA5A, MMP16, FGF2, ITIH3, IL19, EGLN3, PAPLN, MATN4, OGFOD3, GDF6, THPO, SRPX2, WNT10B, BRINP3, ITLN2, GDF1, SERPINB10, SLIT3, IL36B, FGF6, CILP, SPP1, SERPINB11, IGFBPL1, CLEC3B, TPO, CLEC4M, KAZALD1, IL16, CCL13, CLEC4A, COL6A6, FGF3, IL9, MEGF6, GDF7, ANXA3, MMP8, LGALS9C, CCL20, PODNL1, NELL1, SDC1, COL6A1, MMP24, SERPIND1, ADAM33, IFNA8, ISM2, EFEMP1, LAMB2, IL3, HCFC1, TCHH, EDA, HMCN2, C1QL1, MEPE, ANGPT1, CRISPLD1, IL34, C1QL2, DPT, SERPINB6, C1QTNF7, ANGPT2, SEMA3G, CST8, C1QTNF3, TGM7, CXCL9, MMRN1, SPOCK2, WNT5B, PCSK6, ADAMTSL2, ADAM8, CLEC14A, GPC6, CCL18, IFNE, COL11A2, RPTN, CTSG, THBS1, CHRDL1, ADAM17, RSPO4, PARM1, CRIPTO, CCBE1, SBSPON, FGF23, CD209, CNTF, CTSE, SEMA4D, IFNW1, IGFBP3, S100A12, WFIKKN2, FBLN1, EMILIN2, BGN, COL11A1, SERPINA5, TNFSF13B, CLEC19A, BMP8A, LGALSL, COL28A1, OVGP1, LOXL1, COL4A2, CCL14, PLXNB1, CPAMD8, ADAMTS9, MUC12, DMP1, COLEC12, EMID1, CTSO, HPSE, COL9A2, WNT7A, SVEP1, CSF2, FGF5, SDC3, SEMA3A, CTHRC1, SDC2, HYAL1, ZP2, COL5A3, C1QTNF9, FCN1, SFTPD, VWC2, IL11, CRIM1, C1QL4, GPC1, COL19A1, MUC3A, HRG, MUC15, COL4A4, F13A1, LTBP2, VEGFB, COL2A1, FGF12, CPN2, SERPINF2, IL17A, SEMA6C, OTOL1, ANXA11, MUC13, IL7, CLEC4E, EFEMP2, NTF3, CST4, PDGFD, GPC2, CCL26, FGG, KCP, GAS6, C1QB, HPX, SEMA5B, IFNA6, CCL4L1, GDF10, CSH2, INHBB, FGF21, VWA5B1, CLEC17A, CSF1, MMRN2, ELFN2, CTSH, ITLN1, SPON1, IL17F, F2, INS-IGF2, SERPINI1, EREG, FGF4, HGF, MUC6, EGFL8, COLEC10, S100A13, LTBP3, MUC17, FNDC7, ADAM22, SERPINB3, BSPH1, ADAMTS3, MSTN, TMPRSS15, ADAM21, EMILIN3, CST7, ADAMTS14, LGALS1, CELA3B, FGF13, INTS6L, ADAM15, TLL1, ANXA9, PLXNA2, C1QA, ANXA8L1, BTC, SEMA6B, MMP12, BGLAP, VWDE, COL7A1, NGLY1, C1QTNF5, BMP6, ST14, NYX, CLC, ARTN, FMOD, LGALS13, MUC5AC, PLXNA3, IGFALS, C17orf58, LGALS2, TIMP4, CRELD2, CLEC20A, LGALS12, COL20A1, ADAM19, CD109, MUC4, MUC16, OSM, OPTC, SFTPA2, ADAMTS20, LGALS4, ADAMTS1, ITIH2, ADAMTS6, S100B, FGF10, COMP, COL23A1, CHRDL2, FGF17, XCL1, CBLN2, CTSF, HBEGF, CTSB, MMP21, ANGPTL7, MMP19, CLEC7A, CHADL, SEMA3B, FNDC1, IL1A, CTSS, TIMP3, MFAP3, SEMA6D, CBLN4, ADAM32, CLEC10A, ADAMTS18, CST11, REG1A, ADAM28, HTRA4, TNFSF10, CRHBP, PPBP, FNDC8, TLL2, MMP27, GDF5, CSH1, MUCL1, MMP26, IFNA13, MUC7, CCL21, OPRPN, GDNF, FCN2, CCL4, SPARC, SERPINF1, MUC19, PAPPA, IL36A, ISM1, P4HA1, LGALS7, LUM, BMP2, THBS3, BMP8B, ADAMTS13, COL9A1, FGF14, FBN1, F12, MFAP2, NRG4, COL4A1, LAMC3, ABI3BP, LAMA2, MMP7, ANOS1, SRGN, IFNA14, IGFBP7, IFNG, LGALS16, MEGF9, INSL3, S100A1, GH2, SERPINA10, CXCL13, LGI1, TNFSF11, MFAP5, ADAMTS15, BMP7, TNFSF13, CLCF1, NDNF, FGF19, WNT5A, WNT9A, VEGFD, POMZP3, COL5A1, CCN2, TINAG, GH1, SEMA4B, NTN5, CSF3, S100G, TCHHL1, SMOC1, MEGF11, FGL1, NTN3, ADAM2, SERPINI2, COL24A1, ADAMTS2, MMP28, TNN, ADAMTS4, SCUBE3, PRL, SPAM1, S100A5, IFNA16, WNT4, F10, ADAM7, IGF1, MATN2, IGFBP5, CTSA
Column: srep22522-s2.xls-2_2_MATRISOME_by_NABA_et_al-Gene_name
Caption: Supplementary Material 2

Genes (128): VTN, ACAN, COL12A1, DPT, VWF, PRG2, VWA1, S100A13, ANXA7, S100P, LOXL1, EFEMP1, FGB, HTRA3, HCFC1, ADAMDEC1, FGL2, THBS1, ASPN, MUC2, MUC5AC, HSPG2, LAMA4, CSTB, S100A11, DCN, FBN1, FN1, MFAP2, HTRA1, C1QC, S100A10, EMILIN1, LTBP1, COL5A2, S100A6, COL28A1, MUC1, COL18A1, EMILIN2, TINAGL1, FBN2, SRPX, LMAN1, DMBT1, S100A4, COL15A1, COL4A2, S100A16, CTSG, ELANE, MXRA5, F2, NID1, NID2, TGFBI, HRG, LAMA2, TCHH, LGALS1, FGA, FBLN5, A2M, BGN, MMRN2, COL6A1, ANXA11, LTBP4, COL4A1, COL14A1, MFGE8, C1QB, ITIH2, MUC13, COL11A1, TNXB, LAMB1, MATN2, COL1A1, LAMC2, F9, LUM, SERPINA1, COL6A3, POSTN, LGALS3, COL6A2, CTSD, SERPINB1, LGALS4, PRG3, LAMA3, AGRN, SLPI, LAMB2, S100A8, OGN, LGALS9, SERPINH1, FGG, FBLN1, S100A9, TGM2, ITIH1, AMBP, MFAP4, TNC, MMP12, HAPLN1, ANXA1, SPARC, CTSB, S100A12, VCAN, COL1A2, COL5A1, PRELP, COL7A1, THBS2, PLG, COL5A3, COL3A1, LAMC1, ANXA6, TIMP3, MUC5B, LAMA5, LAMB3
Column: srep22522-s2.xls-2_3_ECM_vs_MATRISOME-Unnamed_0
Caption: Supplementary Material 2

Genes (13): LAMB2, TNC, FN1, OGN, MFAP2, COL12A1, DPT, COL6A3, NID1, LGALS3, MATN2, DCN, FBLN1
Column: srep22522-s2.xls-2_4_DISREGULATED_ECM_PROTEINS-Unnamed_2
Caption: Supplementary Material 2

Genes (7): PLAC9, FAP, OCIAD2, DPEP1, CEACAM5, SBSPON, MYOF
Column: srep22522-s2.xls-2_5_NON-MATRISOME_DeREGUL_PROT-Unnamed_2
Caption: Supplementary Material 2

Genes (20): FN1, DPEP1, COL6A3, DPT, FBLN1, MFAP2, OCIAD2, MATN2, FAP, COL12A1, CEACAM5, TNC, NID1, LAMB2, LGALS3, MYOF, DCN, SBSPON, PLAC9, OGN
Column: srep22522-s2.xls-2_6_IPA-Unnamed_0; srep22522-s2.xls-2_6_IPA-Unnamed_3
Caption: Supplementary Material 2

Paper: PMC4778019
